Gene lists read by software from the paper's tables and supplementary files (Rummagene). Names were converted to human gene symbols, whatever the organism studied; row order is not kept.

Genes (7): CYLD STAMBP UCHL5 USP11 USP15 USP4 USP9X
Column: 13238_2014_Article_58.nxml--DUB
Caption: functional DUBs have now been identified and found to be potent TGF-β/SMAD modulators (Table **1**)  Summary of DUBs implicated in TGF-β signalingUCH37USP4USP11USP15USP9XCYLDAMSHAMSH-2

Paper: PMC4085288
